Paper: PMC6503033
Gene lists read by software from the paper's tables and supplementary files (Rummagene). Names were converted to human gene symbols, whatever the organism studied; row order is not kept.

Column: PHY2-7-e14090.nxml--Gene
Caption: Technologies website (https://www.idtdna.com/site), where the sequences and their accession numbers are presented in Table **1**  Pig primer sequences used for quantitative PCRSGLT1SGLT2SMIT1SGLT3NISSMVTCHTSMCT1SGLT4SGLT5SMIT2SMCT2β‐ACTIN
Genes (11): SLC5A1 SLC5A10 SLC5A12 SLC5A2 SLC5A3 SLC5A4 SLC5A5 SLC5A6 SLC5A7 SLC5A8 SLC5A9
